Paper: PMC6146970
Gene lists read by software from the paper's tables and supplementary files (Rummagene). Names were converted to human gene symbols, whatever the organism studied; row order is not kept.

Column: 13568_2018_Article_661.nxml--Sample
Caption: results revealed that Tricholoma matsutake dominated (8 out of 19) the samples collected. Two (**2**)  Summary of BLASTn resultsF1F2F3F4F5F6F7F8F9F10F11F12F13F14F15F16F17F18F19
Genes (11): ATP5PF, F10, F11, F12, F2, F3, F5, F7, F8, F9, MAMLD1
